Source: Rummagene, which extracts columns of genes from supplementary tables. Genes are given as human symbols even where the study used another organism, and not in the table's order.

Genes (2237): DLGAP5, RORC, CCNYL1, ATP1A2, MICAL2, SPNS3, ZSCAN18, MTM1, TSPAN3, CHTF18, MT1X, RSPO1, ADCY3, STC1, CTH, KCNK17, TYRO3, TNIP3, ITGBL1, FIBIN, HPCA, CXCL9, SLN, IGSF21, SLCO4A1, RILPL1, OR4N4, VPREB3, MMP11, FCER1A, COL5A1, SERPINE2, ATP6V0D2, SPON2, CLU, EIF3B, LMCD1, TNC, CXCL12, SPC25, IGSF9, MT2A, MTFR2, MATN2, GDF11, ITPRID2, CCDC170, SCN2B, CHRNB2, FKBP10, CES3, ADRA1B, CIP2A, RNASE3, COL4A2, TMEM254, ZNF503, TEAD4, KCNJ6, FOLR2, TMEM35A, ITPKA, ADRA2C, AEBP1, NUDT1, GNG4, IGF2, IL23A, CCL3, VPREB1, TREML2, WDR4, KLRC3, TXNIP, ALPK2, SMR3A, UTS2B, GUCA2B, ORM1, C1QTNF12, NICOL1, WNT5A, GRINA, TWIST1, ANK3, NETO2, GNG7, ACSM3, MKX, CMBL, MS4A12, RCAN1, SFRP1, BUB1, ITM2C, KYNU, LRRC3B, KIF3C, ATP2C2, CEMIP, BEST2, IGF2BP1, PDGFRB, PLEKHG4, SLC9A9, AURKB, CA1, CA8, SLC39A8, GRP, OLR1, MBOAT4, SLC22A5, CYP3A7, RFX6, PMEPA1, TBC1D16, RASGRF2, SMPD1, SLITRK4, GJA5, TPSAB1, PCSK9, WNT11, NR2F1, CRHBP, MEP1B, CHCHD10, TOMM34, BAIAP3, FANCB, FAM89A, AMPD1, PID1, RAI14, TMCC3, SLC6A12, RAD54B, CRIPTO, COL12A1, GP2, LRRC75A, AHNAK, MFAP2, KRT24, MAL, B3GALT5, PARPBP, DMXL1, DNMT3B, HEXIM1, ADORA3, CTSG, GLA, HTR1D, TGFB2, VLDLR, GDF15, TAFA5, TMEM158, TMC4, ABHD3, HSD17B2, BLNK, HLF, PLCD3, FGGY, MFSD6L, SRPX2, CABYR, IL24, EDN3, DACH1, CHODL, CHI3L1, AGTR1, AQP9, MEST, GPSM2, ABCA5, FMO5, GSDMC, FCRL5, NANOS3, MYO5C, FNDC1, SGSM1, CNTN3, SFTA2, EGFL6, ASB2, FRZB, RGL3, KCNJ8, PLA2G10, KLHL6, KHK, SLC35A3, TMEM270, CAMK2D, HDC, SOCS3, ARL14, KHDRBS2, KIF13B, SCNN1B, CHN1, SLITRK5, LILRB5, DLEC1, FMO4, MUC13, CBFA2T3, EAF2, KLRF1, ELF5, KLRK1, MB, CDKN2B, MT1F, IPO5, NKD2, TEX11, LY6D, PSMA8, HJURP, CCL28, IL22, LRRC19, PCDHB9, PLEKHB1, TCN1, TRPM6, STAP2, SLC35D1, ERCC6L, CENPN, ERICH3, PRDM12, CPEB3, FNDC11, MND1, TTC39A, FGB, MAGEA1, SCNN1A, TRIM29, LIMA1, GRM8, GUCY1A2, BHLHE41, MARCHF3, GLT1D1, PNLIPRP2, HOXB8, NEUROD1, LPCAT4, CEBPB, CFAP251, FAM107A, CXCL13, RMDN2, IFI6, KIFC1, FGF18, TKT, PEX26, LSAMP, SPZ1, FGFBP1, HOXD10, ACO2, CXCL17, CD36, RCAN2, REG4, HECW2, NECTIN3, RPRM, HKDC1, CGREF1, IL5, ADAMTS4, SPINK2, MS4A1, CHRM1, MAPK4, PDPN, RIMS2, ZC3H12C, LRRC8E, ITLN1, GALR1, CXCR5, ROBO1, ADGRF5, DLX5, ADTRP, B4GALT4, TIGD4, RNASE4, RAB31, CLSPN, SETBP1, C5AR1, RAPGEFL1, KCNJ14, SPPL2A, CASQ2, BEX1, ZNF469, CST2, SLCO4C1, QTGAL, ADAMTSL3, CLGN, GPER1, MFSD12, CLCA1, RHEBL1, CCL3L3, DUSP14, PAPPA2, MYOM1, NLRP7, CD164, CADPS, CYP24A1, TMSB15A, CAPN9, HTR3C, CKAP2L, MT4, GINS4, TMEM100, ABCB11, AGR3, CFAP92, SLC6A20, NDN, EPHX2, AURKA, PRPH, COL4A1, NXPE2, ASAP1, SLC18A1, NOTUM, PDE6A, DENND2A, NLRP12, TEX30, THBS2, SI, PALD1, LDLRAD3, FBXO32, AP5M1, SEC16B, CD180, FUCA1, B3GAT1, FSTL3, FPR1, GALNT15, VPS4B, ELOVL6, CLEC4D, FOXA1, SERPINB4, TMEM37, S1PR5, COL8A1, ANPEP, KCNK10, DNASE1L3, TCFL5, OTC, VWC2, TEAD2, APOA2, PLEKHS1, SYNM, PTCHD1, SIGMAR1, NHEJ1, CD22, UGT1A8, DNALI1, DPP10, CMTM5, PGGHG, SULF1, CDH13, NPY1R, DDIAS, FAM3D, GPM6B, NTNG2, GPR4, UBD, RBL1, CNNM4, BMP6, ZFHX4, DEF8, CLIC6, CADM2, HSD17B11, PTPRH, BFSP2, ADAM12, CCN2, TRPM2, ADGRL3, S100A9, THSD4, CTSV, SLC17A5, EPSTI1, PCDH20, CCNB1, HECW1, WT1, GPA33, GPT, GSTA2, TMT1A, SLC25A20, EPDR1, SERPINB2, CDKL2, ANO4, DHRS7C, PIGN, MATN3, SCRG1, GALNT6, MLXIPL, FIRRM, LBH, KCNAB2, TNFSF9, PLCG2, MAMDC2, GFRA2, ABCC1, DSN1, PNPLA1, IRX5, NXPH4, RAP1GAP, PLCL2, HERPUD1, TIE1, IL11, LY6E, SLC9A1, FBXO41, KCNMA1, RHPN1, KIRREL3, DGAT2, THEM6, CNTN2, LXN, VSIG2, GNPTAB, ANTXR1, ANXA13, CCL11, GALNT7, ARRDC4, ZMAT1, MLPH, TM4SF18, MYC, MTUS1, CLDN7, IMPA1, SMPD3, P3H2, CPT1C, CA4, FAM110C, CA12, TMEM61, TSPAN13, HOXB13, TICRR, MTSS1, MMP24, MAGEA12, CORIN, SERPINA7, FZD5, OIT3, PCDH17, ADGRE3, ELL3, ZNF43, PXMP2, BMP8A, PLK1, CCN5, SPATA33, SUV39H1, PADI2, LMO3, TNNC1, KCTD1, TACSTD2, MIER3, F2, MT1M, SPDEF, NDRG2, CHMP1B, IL17D, COL4A3, GUCA2A, INHBA, GBA3, GNA14, ZNF415, PTTG2, GALNT18, KLHL13, ZBTB7C, CDK5, PI16, ADH6, TSPAN7, AKR1B10, RILP, MCM10, FGD4, TOP1MT, FOXD2, TREM1, PWWP3B, CDT1, LPL, MARCO, CALCOCO2, KRT6C, PPEF1, SYNPO2, SIX4, WFDC2, CPA6, MSANTD3, ECT2, CLMN, PTP4A3, TMEM255A, STMN3, ADAMTS6, UGT2B11, EXPH5, GPM6A, INSM1, DACT2, CDC25B, FOXM1, CES2, REG3A, DGKA, SCIN, TDO2, ANGPTL1, DCSTAMP, AFAP1L1, SPMIP6, P3H1, SHCBP1, LTK, EFEMP1, SSTR2, GLTP, SSX4B, ANG, ALPI, ECHDC2, MT1A, DSG3, SLC15A2, LAMA1, DOP1B, G0S2, PLLP, PTPN13, ADGRG2, HTRA1, TINCR, LRP8, FABP4, SH2D1B, RNF43, CLDN14, CNN1, CAND2, HMGCS2, EPHA3, DGKG, CPE, HGD, GLIPR2, PLXNA1, LGALS2, DISP2, SHISA2, MSLN, SIAE, FGFR2, USP53, APLN, DHRS11, BBLN, MT1E, KRT12, CREB5, PSCA, OGN, PRAP1, GINS1, FSIP1, PPP1R9A, CLDN2, CCDC85B, PSPH, NTN1, ANO7, DEFA5, ADAMDEC1, ASGR1, COL4A6, HOXD12, SERPINB5, CTPS1, MPP4, SORD, ARSJ, SPC24, CD27, KIF16B, HRCT1, FREM1, POLR1G, GNG2, GJB4, IFIT3, PINK1, RFLNA, CASR, RIMKLA, PAG1, RASSF9, PALM2AKAP2, ZNF703, ENPP6, CEP55, GLDN, CALN1, EEF1AKMT1, MTHFD1L, HOXD13, NRAP, IFFO2, PLA2G12B, FFAR3, CLPB, COXFA4L3, LHX6, WSCD1, TMEM132C, GSC, PNPLA7, GAS2, CR2, SCG5, MPEG1, CD302, SVOP, BCAR3, NTM, GJB5, STRIP2, TM4SF19, PPBP, ULBP3, SERPINA9, CIT, LGSN, NELFCD, RNF112, BCAS1, HSF2BP, TP53INP2, RRM2, GDPD2, TMEM74B, GRAMD2B, SPARC, TRIM63, MMP12, TRIP6, B3GALT4, PKIB, MST1, FBXO2, OXTR, JCHAIN, SCP2, RAB27B, RBM47, GFI1, ETHE1, PXDN, RECQL4, KIF23, CCDC89, LGR4, IFITM1, CEP72, SERINC2, SLC22A3, TLX1, MUC3A, KRT6B, DKC1, ALDH6A1, DMRT2, PABPC1L, CPEB1, RELL2, MNDA, KRT14, PLS1, JCAD, EFCAB3, TIPE3, DNAI4, HOXD9, KCNMB2, CFAP70, PCOLCE2, SERPIND1, ENDOD1, UGT2B15, BMP2, FXYD5, PRPS1L1, CHRDL1, PNPLA3, CSGALNACT1, EDIL3, FOXQ1, GRAMD2A, NR3C2, SULT1B1, UAP1, DAO, ACADSB, S100A8, ADAMTSL1, CTSS, AKAP5, SLC35D3, LZTS1, CELSR3, RGS9, LGALS1, SIM2, ESM1, AGR2, LGI1, PDK4, ECRG4, ATP11A, SGO1, ASPG, EPHB1, WDR72, KLK3, BEST4, HCN1, ALKAL1, CA9, KCNC1, KIAA1549, SLC19A1, HPGD, SQOR, C3orf52, LARGE2, CCL20, AXIN2, CDC25C, SLC13A3, ATP2B1, SALL4, FEV, DQX1, SHMT2, KLC3, ALDH4A1, DNASE2B, SLC2A14, KLK15, PRKAA2, SRI, TLCD4, GRIN2D, NAPEPLD, TNFSF15, ST3GAL4, NXPE1, PKNOX2, POU2AF1, OAS3, TPSD1, POPDC3, S100A11, LDHD, CTAG1A, ABCG2, EYA2, CXCL8, THRB, SEMA6A, STK31, RNASEH2A, PACSIN2, UNC5C, DCUN1D5, C1orf210, PAQR5, SSPN, SST, C1orf115, SLC9A2, DKK3, SLC1A7, ADAM28, ENTPD5, ALKAL2, CDCA4, SERPINH1, IL2RA, CYP3A5, LGALS4, NBEA, ANGPTL2, ERP27, HEYL, NGFR, ACOXL, FILIP1L, IDO1, RETSAT, TLR3, FCGBP, COL10A1, GNPDA1, SFRP2, RAB26, ATP6V1F, BCL2L15, SHROOM3, FCRL3, MX2, GRHL3, XDH, UST, SAMD9, ARHGEF9, OSM, FABP2, KCTD12, AOC3, FRAS1, NUPR1, PTRH1, PANK3, MYOM3, NMNAT2, RGMA, GPR19, CA2, ISL1, VWA5B2, FGF14, SLC6A7, EDAR, RIPPLY3, ZP3, ADHFE1, PLS3, UGT2B7, STYK1, HS3ST2, KLHDC1, CAPN13, MUC12, APOBEC1, KRT80, COL17A1, LCN6, TGM2, PKMYT1, UNC93A, MAOB, MYO5B, SLC37A2, SCG2, C1QTNF5, NCAPG2, LAIR2, GOLT1A, FXYD1, ACAN, MARCHF4, UBE2T, TPD52L1, RAPH1, DNAAF11, ODAM, DIAPH3, PLPP4, CITED4, CNGA3, MEI1, COXFA4L2, CFAP54, TENT5A, SCN4B, ZDHHC9, CHRNA3, MXRA8, OLFM4, SMPDL3A, ARC, KIAA0513, PPP2R3A, RIOK3, CREB3L3, ATP6V0A4, CRYBA2, KRTAP17-1, DSC2, HSD11B2, CENPH, POU5F1, TC2N, TMEM132B, AQP8, TP53I3, NTRK2, SLC60A1, CHGB, BMP3, ACSL6, CACNA1A, GABRE, SIDT2, PLAC8, APOC2, NPTX1, NOVA2, NYX, PTPRCAP, NKAIN3, ARHGAP24, KIRREL1, IL1R2, CKMT2, CFB, CLDN8, UBE2S, KBTBD11, FCAR, ZNF831, COL2A1, JAG2, PAFAH2, TNFRSF11A, SELENBP1, CPNE8, SYT12, LRRC32, ZNF695, NMB, HSPH1, KCND2, CCR8, CPNE5, HRK, ZDHHC2, DUOXA2, UGT1A6, ENHO, HES5, UBE2C, NAMPT, ADAMTS5, HHLA2, CTSE, RASIP1, ADGRV1, PMCH, TNFRSF6B, HTRA3, LHFPL4, CHEK1, UNC5CL, PODXL, SNTG2, KIF14, ELOVL5, CEACAM1, DLX3, KLK1, MCM2, MYBPC2, CCDC74B, MOGAT2, DBNDD1, PTN, KRT17, SLC30A10, PTTG1, CDCA2, NEK2, GJC2, SLC25A23, MAD2L2, GPR18, SLC27A5, SLITRK6, EBPL, MAGEA4, IER3, ARHGEF4, AKR1B1, CLEC3B, TPX2, SMC5, PDE5A, FDCSP, CCN6, PRC1, PHLDA1, CATSPER1, ADGRB3, CBS, UGDH, A1CF, CLCA4, HAPLN3, AICDA, GRAMD1A, SHC3, DKK1, PDK3, ETV7, PKHD1L1, LRRN2, AHNAK2, CDCA3, BMPER, ALDH1A1, APOLD1, ST6GALNAC6, CD79B, SLC6A4, ATAD2, ACSL4, MELK, CALCA, MXRA5, ALDOB, IGF1, TENM4, C5orf34, SDCBP2, AFP, PRL, PLAAT2, FAM151A, PTGES, CHAC1, FJX1, OSBPL1A, IMPDH1, CPT2, CNR1, MEP1A, ANOS1, FAP, PSMC3IP, HOMER2, GTF3A, CYP4X1, AKAP9, FCRL1, MCM7, LTF, GRAMD1C, CHRFAM7A, VEGFA, PRAC1, NUDT12, SULT1A2, CCDC148, CMSS1, AADAC, UGP2, NEBL, CTNND1, PACSIN3, AHCY, DUSP10, KLK10, UNC5D, GBX2, HAVCR1, REG1A, SLC28A2, RARRES1, SEC14L5, ACVR1C, CADM1, RNF138, FCRLA, NPY, VILL, P2RY14, TRIB3, MYH3, P2RY1, CD1C, CPLX3, BMP7, METTL27, MTMR7, SORCS1, CLDN1, RNFT2, ZNF575, PHGDH, CXCL6, RAB37, MUC17, CD163L1, TRAF3IP3, IZUMO1, KLHL34, ATP8B1, CDS1, SCGB2A1, PITX2, PROK2, FAAP24, INHBB, SLC17A8, ZFYVE28, SUCLG2, GPR12, ADSS1, ZNF91, KLK6, ACAT1, TFAP4, ATOSA, SMTNL2, FAM184A, ATP8A1, HDAC9, TPH1, IRF4, ZZEF1, CD1D, NAP1L2, LAGE3, KIF2C, IBSP, CALU, SMOX, ADAMTS18, TEDC2, HAPLN1, DDX60, KRT23, TSLP, CSF3R, SYT13, GAL3ST1, CD248, SEMA3D, GTSE1, NANS, PLAGL2, TMEM171, ASAP3, PYCR1, CHRDL2, FGA, NPTX2, KRCC1, BDH1, GDF6, UBTD1, CCL5, MEDAG, PODNL1, BANK1, CDH17, MEX3A, CNN2, UGT2A3, TSPAN1, FRMD4B, MXD1, NAT1, AQP1, SEMA6D, CCL19, PRKCB, CLCN4, IRAG2, GPX3, DKK2, RNF186, SPTLC3, SLIT2, CBX8, TUBAL3, CBY2, SYP, SELE, TRIM36, CD70, SNX24, RELCH, SLAMF7, CBR3, AKAP7, PRSS33, TTBK1, RASD1, ADCY6, EPOP, NOX4, TAFA2, PGAP4, NPM3, RNF24, S100A3, MFAP4, HASPIN, PAFAH1B3, RGS13, COL1A2, RIPK2, DCLK1, NPAS3, CDC50B, POLR1D, SPIB, NTN4, NLE1, CDH6, DNAH2, FAM131B, DLX4, SCARA5, IGFBP1, B4GALNT4, SLC22A23, SYT4, LEF1, KRTAP13-1, SCNN1G, OTUB2, RRP9, COL15A1, SEMA4G, SEMA3E, BMX, AFF3, FGF19, PLEKHN1, CCL23, CTSK, NOTCH3, HMGB3, BCHE, PCK1, CST6, SLC26A2, FAM3B, PDZRN4, FOXD1, ERO1A, AREG, BTLA, COMP, KRT75, EDNRA, PLCB1, ABCA6, CXCL2, ATP5F1A, GNGT1, CATSPERB, CTNND2, C11orf86, PIP5K1B, KCNJ15, GPT2, MSX2, RBM24, SLC17A4, PLAC1, OTOP2, EBF3, NKD1, PFKFB3, ZIC2, CBX2, PLCE1, WNT2, ROBO4, FLT1, SLC4A10, CENPA, GNE, ACSM1, BFSP1, ISX, NCF2, P2RX1, SMPDL3B, TCL1A, TRAP1, SOX11, NR3C1, PRKACB, PRSS23, MCAM, DSC3, PDE3A, CIBAR1, AMER3, CP, HTR4, EPN3, LEFTY1, GLS2, C1orf21, DIRAS3, THY1, RHOU, MGAT3, GCG, GABRB2, MUSTN1, FAM161B, TNRC18, KLK7, CNIH3, SLC2A3, TACC3, SLCO1B1, GAD1, PLAAT3, CDH3, KCTD4, PGCKA1, BEND5, SLC38A11, OTX1, TROAP, PIGR, SH3PXD2B, BEX5, B3GNT7, PHOX2B, CPNE1, ZIC5, ACD, KRT20, SLC35A1, C16orf89, KANK4, HMGA1, MPO, MSI2, CXCL5, KIF1A, GOLM1, TNNC2, SAA1, SOD2, SLITRK3, CSF3, ASPN, NR5A2, GLRA2, FOXS1, ITM2A, LRP4, ABCC8, BTNL3, GPR143, CENPI, GINS2, C4BPA, NHERF4, ECE2, CA10, PFDN4, F13A1, AKR1C1, GSTM2, SAG, IGFALS, ADH1C, KLF4, S100A12, PAQR4, MOV10L1, NFE2, SMPX, FGF13, ERG, PRRX1, PPFIA4, TMEM220, LIMK1, NLRP2, SLC4A4, TMPRSS13, RELN, FOLR1, HK2, SATB2, GALNT8, KIF4A, GRIN2B, MTBP, XKRX, OR51E1, SELENOP, CDKL1, TARP, ACE2, SLC7A11, ANGPTL4, BDNF, KLHL35, NAALAD2, CLEC10A, TMPRSS2, LIN7A, CST1, SH3GL2, SLFN13, TNFRSF12A, ADRB1, CPZ, CHSY3, MAGEA11, COL4A5, CCR10, CYP4F12, ESPL1, CFAP263, TOX, CDH19, BRINP3, GPR174, FUT1, IL1RN, TG, MMP3, GDPD3, STMN2, SULT1A4, MYOC, AIFM3, NPSR1, MDFI, ZNF541, LCN2, RETREG1, AUNIP, KAT2A, CLEC11A, FYB2, SCGN, DIO2, USP2, SCN5A, FAM162A, FCRL4, KIF18A, TNFSF4, PLP1, PLSCR4, SAMD13, COL18A1, TTK, HHIP, CRISPLD1, WIF1, RUVBL1, RHBDL2, IL17RD, CDC42SE2, CCL4, ABI3BP, BMAL2, SIX1, LOXL1, BTNL8, METTL26, TST, CCNE1, CCNO, KIAA0319, SHD, PHF19, RAB27A, F2R, RNF152, SAA2, GPR84, MMP10, TMEFF2, COL7A1, MAD2L1, SNAI1, GJC1, PRR11, SP5, MET, SSTR1, MSX1, HOXA11, CKAP2, SLC6A6, SYNPR, IQCN, NXPE4, UCN2, GPRIN2, NOVA1, CASP7, IFNE, PLOD3, TIMP1, SLC39A10, PIWIL1, PITPNM3, TRPM4, CHGA, LUM, BGN, AMY1C, LRRC7, BCL2L12, STX2, GREM2, EPB41L3, H2AC16, FBXL2, COL6A3, AMIGO2, SACK1D, LPAR1, IL33, LAPTM4B, IGSF5, NEXMIF, PLCB4, IGF2BP3, GSTA5, SIPA1L2, MS4A2, PPP2R3B, PARVB, GALNT12, PVRIG, PERP, KCNK2, MAP3K20, RAVER2, REG1B, GRIA2, SH3RF1, CKB, IFI44L, ASPA, REG3G, MTTP, CA7, ATP2A3, TMEM97, NFE2L3, STC2, FLVCR1, ADH1A, C7, IL20, CYP2B6, CEP250, SIGLEC1, NRP2, SPINK4, IL13, RAB3B, MTNR1A, FSTL1, PUS7, KLB, DNAJC12, DAPL1, UNC13B, CKS2, FOXP2, LIPH, ASPHD1, ATP12A, LRRC34, DDIT4, RTEL1, FKBP1B, KCNJ12, MMP13, KCNE2, FPR2, FABP6, STAB1, NOL4, VSNL1, GCNT3, TEKT5, RNF183, PSMA7, PAH, IQGAP3, IFITM2, MUCL1, FMO3, FOXC1, TMEM132A, AZGP1, VIPR1, ZNF334, ADRM1, FCGR3A, PTP4A1, RNASE2, PON3, CXCL10, AHCYL2, RAE1, PDGFB, ANKRD12, NODAL, KCNIP4, KRT1, TMEM54, FAM149A, ADA, MYH11, DEPP1, PIR, SLC16A4, EVA1A, BCL10, B3GNT6, KCNA3, SLC26A7, ANGPTL7, CACNB2, ANXA9, TLR7, CLECL1, KLK8, MALL, TRIM40, SCD, TMEM59, BARX2, SLC30A2, IL13RA2, ABCC2, PLA2G2A, PPARGC1A, COL3A1, ITGA11, DLL3, SOWAHA, SCN9A, ETFDH, ABCA8, SGCA, ELAVL4, BAAT, GUCY1A1, MAT1A, PNOC, SH3BGRL2, CHCHD6, PAPSS2, CMTM2, ITGA2, CTSW, ZNF350, RFC2, CXCL11, DTNB, PRRX2, CYP4V2, NR2E3, RIMS4, PDE10A, IGFBP7, KCNJ3, SBSPON, CRYM, PRKG2, INSL5, EPHA7, TNFRSF10C, GUCY1B1, F2RL2, LRRC20, SPINK5, GAS1, GAL, NT5DC2, HOXD1, ULBP2, WNT5B, SDK2, NTMT1, SECTM1, KLRC1, TRIP13, ENC1, PYY, ERICH5, KCNF1, LRRC36, CCNB2, COL4A4, ETV4, ST6GALNAC1, HEPACAM2, RAD54L, MT1G, CD177, FSCN1, SLC7A5, PGM1, SAPCD2, ECM1, SLC44A2, DNAJB7, ACVRL1, IGSF11, PROX1, HAS3, RNASE1, CDR2L, CPA3, ECH1, BLK, ISG15, BMP5, TNS4, SLC4A11, HES2, COL5A2, CNTFR, DPEP1, NAAA, ELAPOR1, GFPT2, PTPRN2, CILP, BUB1B, GRHL1, TAS2R39, CHL1, E2F7, CHRNA7, MRGBP, KIF5C, PTGER4, BCL2, UGT2B10, DHDH, MAOA, CADM3, CDCA7, RNF182, MAGEA2B, XK, NEFM, RADIL, RAB36, CFAP45, SLC27A6, RGS16, XPOT, MMRN1, KLRC4, DPF3, CHST5, EPB41L4A, SLC2A13, CKM, S100A4, GZMB, TNFRSF13B, DHRS9, SIGLEC8, EPB41L2, FCN1, HSPA2, ASCL2, C4BPB, BYSL, ASIC1, MYCN, MGAT4C, GMPR, PPY, C2orf72, MYT1, ANGPT2, CDC20, PIANP, EPHA10, NXT1, SOHLH1, RSPO2, CXCL1, DYRK3, ARHGAP20, PCSK2, TGIF2, CDKN3, DES, APPL2, CXCL3, SLC39A5, PROM2, DIRAS1, ZNF540, STX1A, TUBB3, GHR, ABCG5, PTGDR, TENT5C, APCDD1, FOXD3, CPNE7, CFD, MAGI3, ARID3A, MMP7, MUC2, CSTL1, TP53TG3, DMRTC1, ATOH1, CEACAM7, SCEL, SRPX, TNFAIP6, PSRC1, CLEC5A, SLC7A2, ADAMTS12, KLF9, PTPRZ1, CD96, MYEOV, S100A2, HOXD11, MARCKS, TSPAN5, ULBP1, SOSTDC1, CDK4, TAC1, ASXL3, C6, FETUB, ACAP1, SNTB1, ADISSP, ZNF239, WFS1, DMRTA1, ASB5, SGK2, SCN7A, DKK4, NNMT, PDCD2L, FGFRL1, CCR9, TMPRSS3, B3GALT1, NEFL, PLEKHA4, BTBD16, SLC44A4, ANO5, SLC6A19, SOX4, TRIM10, IL2, CRACD, LRIT2, CENPF, SPINDOC, AQP11, FABP1, IL6R, FZD10, GPD1L, SFRP4, MPC1, MYBL2, ACADS, CTSH, CPB1, INTS6L, HOXA13, CASD1, MACIR, HSD11B1, ENPEP, HS6ST2, IFT56, STAP1, PPARGC1B, B4GALNT2, PGF, CCN4, TGFBI, ASB9, FCGR2A, SIDT1, MYO16, RNF125, GLYATL1, LEMD1, DEFA3, PCSK1, SH3TC2, KLF7, CD19, SERPINB3, BATF3, WNT3, HCN4, ENTPD3, NRXN1, AHRR, SLC16A7, CCDC150, CAMK1D, MCEMP1, FGF9, ADCY5, PLPP1, ERN2, P2RY12, AMOTL2, COL11A1, MYO1A, EEPD1, KCNB1, XKR4, SLCO1B3, MBOAT1, ZP2, NUF2, FGFR3, H3C15, KRT6A, CKS1B, NOSTRIN, CTHRC1, PDE7B, KSR2, MT1H, PPP1R12B, PDRG1, VXN, RAB39B, RIC3, LYPD1, LUZP2, PSAT1, SERTAD4, LTBP2, DUSP26, NMU, FOLH1, SMIM14, SLC16A14, FRMD3, GSN, TUSC3, SLC15A1, CACNA2D2, PLCXD3, FCRL2, CCDC68, DSCAML1, PLA2G3, EPHA4, COL9A3, SPON1, ORM2, FAM3C, MYOT, ROR1, GABBR2, SLC29A1, ARG2, C2, SLAIN1, NEU4, GLP2R, RYR3, SLC6A1, FGF20, MUC1, MACC1, P4HA3, CCDC3, GGT6, PACC1, CYP2J2, SLC5A8, PLXNA2, SYT10, CCL15, CAPN5, CLDN23, RETN, MKI67, SH2D6, VENTX, FANCI, TNNT1, ZNRF3, SYTL4, PER3, BOP1, KLF3, LIFR, PDCD4, NTNG1, CCDC110, RHBDL3, PPP2R2C, FAM135B, CHP2, CIMIP2C, BCL6B, SACK1E, SERPINA5, SOX9, FADS1, CD48, XCL1, CSF2, BEND4, ATP13A4, KAT2B, DOCK10, MCOLN2, TIMD4, APOH, TESC, TTYH3, KRTAP13-2, FGL2, TFCP2L1, PHYHIPL, PRELID3A, MT1B, C1orf105, KCNK1, NEDD4L, TRDN, NKX2-2, PIERCE1, TBX10, PIGZ, PROCR, F2RL1, CAMK2N1, CCNF, IFITM3, COL5A3, TMEM9B, CBLN2, CKMT1A, TIMM8A, B3GALT2, VSTM2A, MS4A8, IGLL1, CDCA5, MYL6B, RETNLB, ST6GAL2, GTF2IRD1, PBX4, CDH11, MUC4, CCL21, CCR2, ASPM, NEIL3, TNNI3, IGFBP5, RCN1, EREG, MYH15, HIGD1A, TCF21, VCAN, RACGAP1, SYN3, PTGS2, GNB1L, LRRC31, TCEA3, CFI, ZNF536, SULT2B1, PPM1H, LMTK3, VPS35L, RERGL, STRA6, TRAIP, TTR, RDH12, SLC16A9, ITGB7, SLCO2A1, OR51E2, RFC3, TLR10, CCDC85A, SYTL2, DNAH5, PLCD1, NAT2, IFNLR1, DMBT1, POFUT1, SSUH2, EGFL7, TJP3, DLX6, APBA1, RUNDC3B, TOP2A, PMP2, GJC3, RUNX1, LGR5, ENTPD8, GPRIN1, STAC, LYPD5, LGI4, TIMP3, SLC26A3, MMP14, DLG2, PDGFD, SPMIP4, SGIP1, TFAP2C, FMN2, LILRB3, MADCAM1, MMP28, PCSK5, LRRC15, ANLN, C6orf15, PDX1, KRT2, RDH5, OSR1, IRAK1, ITGA8, EPB41L4B, CLCA2, UTP4, VASN, FXYD3, TNFRSF17, ISM1, HTR3E, CCN1, DEFA6, BCAT1, NES, PTPN21, SKP2, ISLR, CSE1L, KIF19, NOTCH4, H1-1, TMED6, TTLL6
Column: DataSheet1.csv--Gene

Genes (212): PLEKHO2, RBM11, DEGS1, CHST2, APOBEC3G, KCNMB4, WWP1, ZNF680, MB21D2, PDGFB, DAAM2, CD1C, TMC8, ITPRIPL2, PDGFRB, MS4A4A, PCSK7, ICOS, TUFM, PSD4, PREX1, GPN3, SLC12A1, HSP90B1, COPS3, TLR4, ADCY7, ZNF525, TOR1A, TRABD, LILRA4, CREB5, HRAS, STEAP3, CXCL16, MFGE8, KLF11, SNRPB2, COX4I1, ZNF212, EIF3CL, MPP2, FBXO41, CCT8, NAALADL1, NFKBIE, COX14, WDR5B, SH3BP1, RAP1GAP, SUGP2, MGST2, GP5, NSUN4, REM2, LY6G5C, MS4A1, KLHDC8A, HACD4, GZMB, BBS4, PPIL3, YBEY, ATP1B1, MPC1, B4GALT5, NUCKS1, TEAD2, TPMT, RHNO1, HYAL3, MCM6, VARS2, CERS2, FNBP1, FAM117B, KCNMB1, CD37, ZNF550, MED19, LAMC1, CD79B, SPATS2L, NFIL3, ZFP57, LILRA2, ANG, TESPA1, KRT23, ZC3H12C, SQLE, SGF29, ZNF514, REELD1, TTC9, HMGCR, RAB14, CXCR2, EHD4, SH3PXD2A, SNAPC5, AEN, NINJ1, ZSCAN16, ACTR10, ANKRD10, IKZF1, FPR2, ZNF197, NRBP2, ODAD4, TBC1D4, ZRANB1, MAN2C1, OPN3, CYP2D6, RAI14, RBIS, FAM110A, ARF3, GNAO1, CIB2, RIF1, SRPK1, HYCC2, GYPB, NEB, CELA1, PATJ, RPL14, PPP4R4, TNFAIP3, PCYOX1L, ZNF85, B9D2, WWC1, ENGASE, DCAF4, GPNMB, MYD88, STAT3, FOLR3, SMAP1, RGL1, DDIAS, CACNA2D3, CCM2, CNEP1R1, PPTC7, AHR, LSM6, HBQ1, ACADVL, BEGAIN, SLC19A1, ZNF239, YPEL3, IL7R, GALT, SAMD9L, NUDT1, ANKDD1A, EEF1AKMT3, PARP16, PRKCA, MAL, FAM13A, AGAP6, ERAP2, TRIM9, ERMP1, DUT, FAM153A, CXCR1, LRRC25, FAAH, TENT5C, DENND2D, RHOQ, CEP63, ME3, MCOLN3, SNX11, OSBPL3, PLEKHH2, SLC38A11, UBA7, NDRG1, UBE2D1, TTLL4, ZMYND15, RPS23, TAFA1, CHSY1, RAB32, BCKDK, CTSF, PMP22, NACC2, SMDT1, PI3, BAMBI, SUSD3, MCM3AP, P2RY12, LMTK1, GSAP, TIMP2, C4A, ZCRB1, CRTAP, RBM6
Column: DataSheet3.csv--exposure

Paper: PMC12685808
